Paper: PMC12513856
Source: Rummagene, which extracts columns of genes from supplementary tables. Genes are given as human symbols even where the study used another organism, and not in the table's order.

Column: CTS-18-e70297-s001.docx-1-CNS_Medications_with_PGx_Guidance
Genes (7): HLA-A, CYP2D6, CYP2C9, HLA-B, CYP3A4, CYP2C19, CYP2B6
